Paper: PMC8202916
Gene lists read by software from the paper's tables and supplementary files (Rummagene). Names were converted to human gene symbols, whatever the organism studied; row order is not kept.

Column: ppat.1009647.s002.docx-0-S2_Table_Top_20_differentially_expressed_genes_within_each_CD8_T_cell_clusters_1
Caption: cytotoxicity related genes eg. GNLY, TYROBP or granzyme related genes (Fig 6A and 6B, **S2 Table**)  Top 20 differentially expressed genes within each CD8+T cell clusters of Group B vaccinated macaques identified by single-cell transcriptome analysis.Single-cell RNA sequencing was done for Group B macaques before last immunisation, 4 weeks post, and 12 weeks post last immunisation using PBMCs. Data analysis was done as described under Materials and Methods.(DOCX)  Click here for additional data file
Genes (16): CPE, CTSW, CXCR3, HMGN3, ID3, IGFBP2, IL7R, ITM2C, KLRB1, LAT2, LTB, MFGE8, MTSS1, TCF7, TIMP1, ZNF683

Column: ppat.1009647.s002.docx-0-S2_Table_Top_20_differentially_expressed_genes_within_each_CD8_T_cell_clusters_2
Genes (18): ACTN1, CA6, CCR7, FCMR, HPCAL1, ITGA6, LEF1, LTB, PECAM1, PLAC8, RCAN3, RFLNB, RGS10, SATB1, SELL, SPOCK2, TCF7, TMIGD2

Column: ppat.1009647.s002.docx-0-S2_Table_Top_20_differentially_expressed_genes_within_each_CD8_T_cell_clusters_3
Genes (20): ANXA2, CAPG, CLDND1, DPEP2, EGLN3, GPR183, IL4R, IL7R, ITGB1, ITGB7, LTB, ODAPH, PDCD4, S100A6, SPINK2, SPOCK2, TNFRSF25, TNFSF10, TNFSF13B, VIM

Column: ppat.1009647.s002.docx-0-S2_Table_Top_20_differentially_expressed_genes_within_each_CD8_T_cell_clusters_4
Genes (12): AFAP1L2, CCL5, GNLY, GZMA, GZMB, GZMH, KLRB1, KLRC3, LITAF, OPLAH, RHOC, TYROBP

Column: ppat.1009647.s002.docx-0-S2_Table_Top_20_differentially_expressed_genes_within_each_CD8_T_cell_clusters_5
Genes (18): AHNAK, APOBEC3C, CCL5, CD52, CST7, CX3CR1, FLNA, GZMB, GZMH, ID2, ITGB2, KLRF1, NKG7, S100A10, S100A4, SH3BGRL3, SH3BP5, TGFBR3

Column: ppat.1009647.s002.docx-0-S2_Table_Top_20_differentially_expressed_genes_within_each_CD8_T_cell_clusters_6
Genes (20): APOBEC3H, CCDC167, CD96, CLDND1, COA1, COTL1, CXCR3, CYB5A, EIF4EBP1, ERN1, GZMK, GZMM, IL7R, ITM2C, KCNA3, MT1E, MT1M, PVRIG, SPINK2, VIM
